Paper: PMC3671677
Source: Rummagene, which extracts columns of genes from supplementary tables. Genes are given as human symbols even where the study used another organism, and not in the table's order.

Column: ECAM2013-129315.pdf-4-Unnamed_0
Genes (7): SP2, SP1, SP3, SP9, TFF2, SP8, SP5
